Source: Rummagene, which extracts columns of genes from supplementary tables. Genes are given as human symbols even where the study used another organism, and not in the table's order.

Genes (20): CORO1A, SLX1A, QPRT, GDPD3, CDIPT, KIF22, PPP4C, PAGR1, COL4A3, MAPK3, IRS1, PPP1R9B, SULT1A3, COL4A4, TBX6, MVP, MAZ, ALDOA, TMEM219, INO80E
Column: 12864_2025_11277_MOESM1_ESM.docx-0-Gene

Paper: PMC11773888
